Source: Rummagene, which extracts columns of genes from supplementary tables. Genes are given as human symbols even where the study used another organism, and not in the table's order.

Genes (185): LGALS3, ARRB2, SNRPF, JPT1, CKAP4, SIX1, ALDH5A1, ADH1A, LIMS1, FABP5, UCK2, ADAMTS3, PTDSS2, SLC39A1, PPP1R12A, VEGFA, PTMA, MCM5, KIF23, NOL10, GOLM1, SOX4, UBAP2, VNN2, EIF3K, LCAT, HSPA6, MMP12, KNTC1, AMD1, FADD, GPBP1L1, HMGXB3, ESR1, MMP10, MATN3, YEATS2, ADM, PTGS1, CDKN2B, EHHADH, DPF2, NFS1, TRAFD1, ACLY, CHEK1, NDUFA10, POLD2, ALDOA, LECT2, NCAPG, HNRNPU, FANCE, SMARCC1, PLXDC1, LAMB1, TRAF5, LDHA, RPL23, MTHFR, DNAJC7, SLC39A7, CLIC1, ENO1, PSMA2, MTMR2, AP5Z1, RPL37, S100A6, SORD, DDAH2, MIS18BP1, PLAG1, NT5DC2, KLRB1, ZC2HC1A, BAX, PAK1IP1, PCYT1A, RECQL4, TUBB2B, FIP1L1, RINT1, PPARGC1A, LMNB1, BRIX1, ASNS, PLOD2, UGT1A8, TFG, MARCKS, TPM4, TOP2A, DNASE1L3, ADAMTS5, DNPEP, LRPAP1, CCDC88A, ANXA10, RRBP1, ANGPT2, MARCKSL1, CYP2C8, IARS1, RPS3, HDAC2, ENO2, SLC38A1, KIF20A, HNRNPH3, CXCL8, MAP4, PKM, SLC7A8, SMUG1, SEMA4F, HSP90B1, DYNC1H1, EPS15, PGF, HMGCS2, TMEM165, UPB1, NSD2, ATP1B3, RPSA, HK2, AGXT, UBE2S, TAT, ACOT8, FHL3, USP22, KIF11, DAB2, CYB5R3, PON1, RGS2, DLGAP4, ALDH18A1, TRIM21, SERPINE2, PTHLH, DDIT3, ARHGAP11A, ATP11A, CYP26B1, BHMT, ADH1B, TMCC1, IGFBP3, ILF3, ADAM15, RCL1, RCN2, ZMIZ2, TMSB4X, TRIB3, RNF167, ADH1C, SSRP1, SLC52A2, ETV5, MUL1, PRPF6, CTSC, NUBP2, CORO1C, SPP1, AKAP8L, ALDOB, STC1, CACNA1E, RORC, LPCAT1, CYP7A1, SLC10A1, CYP3A5, VPS8, SLC2A2, PABPC1, PFKFB3, TCF20, CDK1, PSMC2
Column: mmc5.xls-OS_analysis-Table_S4_The_185_intersecting_genes_associated_with_OS_in_the_TCGA_and_GSE14520_cohorts_via_univariate_Cox_regression_and_KM_analysis_Related_to_Figure_1A; mmc6.xls-185_gene_expression_in_TCGA-Table_S5_The_expression_differences_of_185_intersecting_genes_associated_with_OS_in_the_TCGA_and_GSE14520_cohorts_Related_to_Figure_1A

Paper: PMC10951649
